Paper: PMC8689992
Source: Rummagene, which extracts columns of genes from supplementary tables. Genes are given as human symbols even where the study used another organism, and not in the table's order.

Column: bbab455.nxml--Gene_Name
Genes (24): ABL1 ABL2 AXL BTK CSF1R DYRK1B EGFR ERBB2 FLT1 FLT3 IGF1R ITK JAK1 JAK2 KDR MAP2K7 MERTK MET PDGFRA SRC SYK TEC TYK2 TYRO3
